Source: Rummagene, which extracts columns of genes from supplementary tables. Genes are given as human symbols even where the study used another organism, and not in the table's order.

Genes (15): CCDC117 EDN1 CXCL9 NGFR CBX2 SLC36A1 CALM1 BRD2 CEACAM6 LRRFIP1 GPCPD1 KLF6 SLC39A7 CCN2 TTLL3
Column: OBY-33-1518.nxml-TABLE_3-Genes

Paper: PMC12304824
